Paper: PMC4276506
Gene lists read by software from the paper's tables and supplementary files (Rummagene). Names were converted to human gene symbols, whatever the organism studied; row order is not kept.

Column: v1.xml-Table_3-Unnamed_0
Genes (22): CEBPA, GRB7, CXCL8, EPO, EPHA1, FGFR2, RAD52, MMP1, MAF, PTGS1, HLF, ITGB4, PBX1, FGF7, EGFR, OSM, DSP, FGFR3, SPP1, CDH1, TIAM1, IL6
